Source: Rummagene, which extracts columns of genes from supplementary tables. Genes are given as human symbols even where the study used another organism, and not in the table's order.

Genes (734): ABHD12B, ABI2, ACACA, ACBD6, ACD, ACOT7, ACTA1, ACTL6A, ACVR2B, ADA2, ADAMTS19, ADD2, ADNP, ADNP2, ADSL, AEN, AGO2, AGPAT5, AIF1L, AIRIM, ALMS1, ALYREF, AMD1, ANK2, ANP32A, ANP32E, APEX1, AQR, ARFGEF3, ARHGAP11A, ARHGAP19, ARID2, ARL6IP6, ARNT2, ASF1A, ATAD5, ATIC, ATP1A2, AUNIP, B3GNT7, BBS9, BCL2L12, BEND3, BRCA1, BRCA2, BRD7, BRIP1, BRIX1, BUB3, BYSL, C17orf75, C1QBP, C2orf69, CA14, CABYR, CAD, CALCB, CAPRIN1, CARM1, CBX3, CCAR1, CCDC137, CCDC138, CCDC14, CCDC160, CCDC181, CCDC34, CCDC77, CCDC86, CCDC88A, CCDC88C, CCL26, CCNA1, CCNF, CCT3, CCT7, CDC123, CDC25A, CDC25C, CDC45, CDCA8, CDH13, CDK2AP1, CDK4, CDT1, CEBPZ, CELSR3, CENPN, CEP135, CEP152, CEP68, CEP78, CFAP298, CHAF1A, CHAMP1, CHCHD3, CHD7, CHODL, CHRDL1, CHRNA5, CHST6, CIAPIN1, CIB2, CIT, CLDN11, CMSS1, CNIH3, CNOT7, CNOT9, COA1, COL9A3, COPS3, CPSF2, CPSF3, CPSF6, CPT1C, CPVL, CPXM1, CRLF1, CRLF3, CRMP1, CSE1L, CSNK1E, CSNK2A1, CSTF2, CTDSPL2, CTSC, CTTNBP2, CXCL6, CYB5R2, CYRIB, DAZL, DCAF12L1, DCAF13, DCK, DCTPP1, DDIT4L, DDX11, DDX20, DDX21, DDX25, DDX39A, DEK, DENR, DESI2, DFFA, DHX15, DHX36, DHX9, DIAPH2, DIAPH3, DIMT1, DKC1, DLAT, DNA2, DNAAF2, DNAAF4, DNAAF5, DNMT1, DNMT3A, DRAXIN, DROSHA, DSN1, DTD1, DTYMK, DUT, DYRK2, E2F3, ECRG4, EDRF1, EID2B, EIF3M, EIF4A3, EMG1, ENTREP1, EPHX3, ERCC6L, ERH, ESCO2, ESPL1, ETF1, EXOC2, EXOSC2, EXOSC8, EXOSC9, FAM111B, FAM117B, FAM124A, FAM161A, FAM162B, FAM216A, FANCB, FANCF, FANCG, FARSB, FAXC, FBL, FBN3, FBXL7, FBXO30, FBXO45, FDFT1, FEZ1, FGD1, FGFR2, FHOD3, FLT1, FOXH1, G3BP1, G3BP2, G6PC3, GABBR1, GAP43, GAR1, GART, GAS2L3, GDAP1, GDF3, GEMIN5, GGCT, GINS3, GINS4, GLB1L3, GLI2, GLT8D2, GMNN, GNA12, GNL2, GNL3, GNPTAB, GPATCH4, GPR19, GPR63, GRPEL2, GTF2E1, GTF2F2, GTF3C2, GTF3C4, GTSE1, H2AX, HAS3, HASPIN, HAUS3, HAUS6, HEATR1, HENMT1, HES6, HESX1, HIKESHI, HIP1, HMGA1, HMGB3, HMGXB4, HNRNPA3, HNRNPAB, HNRNPC, HNRNPD, HNRNPDL, HNRNPL, HNRNPM, HNRNPR, HNRNPU, HPDL, HS3ST3A1, HSPA14, HSPA4, HSPH1, HTATSF1, HYCC1, ICE1, IDO1, IFITM1, ILF3, INA, INSM1, INTS13, INTS2, IPO11, IPO4, IPO5, IPO7, IQCB1, IRAK1BP1, IRX1, ITGB3BP, ITGB5, IVNS1ABP, JADE1, JPH3, KARS1, KCMF1, KCND2, KCNS3, KDM1A, KHDRBS1, KIAA1586, KIF1A, KIF20B, KIF21B, KIF26A, KIFC1, KNL1, KNOP1, KNSTRN, KNTC1, LARS1, LCK, LDB2, LINGO1, LOXL3, LPL, LRAT, LRR1, LRRC34, LRRC8B, LRRCC1, LRRTM4, LSM2, LSM4, LSM5, LSM7, LYAR, MAD2L2, MAGEE1, MAGOH, MAGOHB, MAK16, MASTL, MATR3, MCM4, MCM5, MCM7, MCM8, ME2, MED22, MED27, MEGF10, MEIOC, METAP1, METTL16, METTL21A, METTL3, METTL8, MEX3B, MGME1, MITD1, MKI67, MNS1, MPHOSPH6, MRAP2, MRE11, MRPL3, MRPL47, MRPL50, MRPS23, MSH6, MTF2, MTMR9, MYB, MYBL2, MYO5A, NAA15, NAA25, NALF1, NAP1L2, NARS1, NASP, NAT10, NDC1, NEFH, NIF3L1, NIFK, NIP7, NLGN1, NME1, NMRK2, NODAL, NOL7, NOLC1, NOP16, NOP2, NOP56, NOVA1, NPFFR2, NPM1, NPTX2, NRARP, NRK, NTM, NTPCR, NUAK1, NUCLEOLIN, NUDCD1, NUDT1, NUDT10, NUDT15, NUDT21, NUFIP1, NUP107, NUP155, NUP160, NUP43, NUP54, NVL, NXPE3, OGFOD1, OLFM1, OTUD6B, P2RY1, PA2G4, PACRGL, PAICS, PAK1, PAK1IP1, PALD1, PARG, PARP1, PARP8, PCDHB15, PCDHB16, PCNA, PCYT1B, PDCD2L, PDCL, PDSS1, PELI1, PFAS, PFDN4, PGAP1, PGD, PHF5A, PHIP, PIF1, PIGW, PIM2, PLA2G3, PLPP2, PMS1, PNO1, POGLUT2, POLA1, POLA2, POLD1, POLD3, POLE2, POLQ, POLR3F, POP1, POPDC3, POU5F1B, PPAT, PPM1E, PPM1G, PPP1R17, PPP4R1, PPRC1, PPT1, PRIM1, PRIMA1, PRKCQ, PRKD3, PRKDC, PRMT3, PRMT5, PRMT6, PRPF38A, PRPF40A, PRPS1, PRR11, PRXL2B, PSMA4, PSMC3IP, PSMD1, PSMD11, PSMD14, PSME3, PTBP1, PTBP2, PTGES3, PTPRG, PUM3, PUS7, PWWP2A, QSER1, QTRT2, R3HDM1, RAB39B, RABGAP1L, RAD1, RAD51, RAP1GAP2, RASSF3, RBBP4, RBBP7, RBBP8, RBM12B, RBM15, RBMX, RBP1, RFC2, RFC3, RFX5, RFX7, RFXAP, RGMA, RGS5, RIF1, RIMS3, RIOX1, RIT2, RLN2, RNF138, RNF34, RNF44, RNFT2, RNPS1, RPA1, RPF2, RPRD1A, RPRM, RRAS2, RRM1, RRP15, RRP36, RRS1, RTKN2, RUVBL1, S100PBP, SAAL1, SAC3D1, SALL3, SAP130, SAPCD2, SART3, SCML2, SELENOW, SEMG1, SFPQ, SFR1, SH3GL2, SHISA9, SIX4, SKA2, SKA3, SKIL, SLC10A4, SLC1A5, SLC25A21, SLC4A7, SLC6A15, SLF1, SLIRP, SLITRK4, SLITRK5, SMARCAD1, SMARCC1, SMC2, SMC4, SMNDC1, SNAPC1, SNN, SNRNP40, SNRPA, SNRPB2, SNRPF, SNX16, SP4, SPATC1L, SPRED1, SPRY1, SRM, SRSF2, SRSF3, SRSF7, SRSF9, SSB, SSBP1, SSRP1, ST6GAL2, ST6GALNAC5, STIP1, STK33, STK38L, STOX2, STRBP, STX6, SUCLA2, SUSD5, SUV39H2, SYT14, SYT6, TACC3, TAF1A, TAF5, TARS1, TBC1D31, TBCB, TCERG1, TCERG1L, TCF19, TCF3, TCF7L1, TDP1, TDRP, TEDC2, TEX9, TGIF1, TGS1, THBS2, THUMPD1, THY1, TIGD1, TIMP4, TIPIN, TK1, TLCD1, TM6SF1, TMEFF2, TMEM108, TMEM132B, TMEM132D, TMEM178B, TMEM35A, TMEM47, TMEM69, TMX1, TNNI3, TOP2B, TOX, TPR, TRDMT1, TRERF1, TRIB2, TRIM24, TRIM28, TRIM45, TRIM65, TRIML2, TRMT6, TROAP, TSLIG3B, TSR1, TTC27, TTC9, TTF1, TTL, TTLL12, U2AF1, UBE2N, UBE3D, UBLCP1, UBR5, UCK2, UNC5A, UNG, UPF3B, URB2, USP1, USP10, USP28, UST, UTP15, UTP20, UTP4, VBP1, VPS72, VRTN, VSIG10, VWDE, WDR12, WDR35, WDR75, WDR76, WDR77, WIF1, WRN, XPO1, XPO5, XPOT, XTBD1, YARS1, YARS2, YLPM1, YTHDF2, YWHAB, YWHAH, ZBED5, ZBED8L, ZBTB8A, ZBTB9, ZCCHC3, ZFP37, ZFP69B, ZGRF1, ZIK1, ZMYND8, ZNF101, ZNF107, ZNF134, ZNF135, ZNF138, ZNF146, ZNF184, ZNF207, ZNF215, ZNF253, ZNF260, ZNF280C, ZNF286A, ZNF300, ZNF304, ZNF331, ZNF347, ZNF35, ZNF354A, ZNF398, ZNF426, ZNF480, ZNF544, ZNF551, ZNF567, ZNF587B, ZNF589, ZNF594, ZNF607, ZNF649, ZNF660, ZNF669, ZNF678, ZNF721, ZNF74, ZNF814, ZRANB2, ZSCAN10
Column: mmc6.xls-Cluster_1-Unnamed_0
Caption: Supplementary Table 6

Genes (602): AAR2, ABCC8, ACKR2, ACP3, ACSBG2, ADAM12, ADAM18, ADAM19, ADAMTS12, ADAMTS15, ADAMTS18, ADAMTS2, ADAMTS5, ADAP1, ADCY5, ADCY7, ADCYAP1R1, AFAP1L1, AFAP1L2, ALDOC, AMBN, ANGPTL2, ANO4, APLNR, APOBEC3G, APOBEC4, ARHGAP6, ARHGEF15, ARSI, ART3, ASB14, ASB16, ASB5, ASCL3, ASF1B, ATAT1, ATOH1, ATP10B, ATP12A, AVPR1B, AXIN1, B3GALT5, BAALC, BATF3, BDKRB1, BDKRB2, BEAN1, BMP1, BMP5, BOD1L2, BPIFA1, BTN1A1, C16orf89, C1orf105, C20orf173, C20orf203, C20orf204, C22orf42, C5orf46, CA5B, CALB2, CAPN6, CAPNS2, CARNS1, CASP14, CASQ2, CBLN1, CBLN2, CCDC163, CCDC177, CCDC3, CCDC54, CCDC81, CCND3, CCR7, CD19, CD1B, CD244, CD248, CD3G, CDC42BPG, CDH12, CDH24, CDHR1, CDON, CEACAM4, CEMIP, CEP85L, CFAP276, CFAP47, CHI3L2, CHRM4, CHRNA1, CHRNA3, CHST14, CILP, CILP2, CIROZ, CLDN17, CLDN19, CLEC1A, CLEC4F, CLIC3, CLSTN2, CMIP, CNR1, CNR2, CNTNAP1, COL23A1, COL6A1, COL8A2, COLGALT2, CPA2, CPA3, CPA4, CPXM2, CPZ, CREB3L1, CSF3R, CSH1, CST4, CST6, CXCL17, CYB5D1, CYP24A1, CYP51A1, CYTL1, DAB1, DACT3, DDR2, DEFB123, DEFB124, DIRAS2, DISC1, DKK2, DKK4, DLK2, DLX2, DNAAF3, DNAH2, DOCK9, DPP6, DSC3, ECSCR, EDA2R, EDNRA, EFNB3, EGFLAM, EHD2, EHMT1, ENDOU, ENOX1, ENTPD3, EPHB2, EPHB3, ERVFRD-1, EYA1, FAM167A, FAM81A, FAM89B, FAM90A1, FBXL13, FGF18, FGF4, FGFBP1, FHL3, FIBIN, FKBP7, FMNL3, FMO2, FOXF2, FRMD5, FRRS1L, FUBP3, FZD8, GAB4, GABBR2, GABRB2, GALNT14, GALNT15, GALR3, GAS7, GBGT1, GDF10, GJA10, GJA5, GJB6, GLDN, GLIPR1L1, GLIS1, GNG3, GOLGA6L2, GPR12, GPR20, GPR78, GPR83, GPRC5D, GPRC6A, GPSM1, GRB7, GRHL3, GRIN2A, GRM6, GRP, GRPR, GSC, GSTM5, GUCY1A1, GUCY1B1, H1-3, H3C8, HAND2, HAPLN3, HBE1, HBG2, HMGCLL1, HOXA1, HOXA5, HOXB2, HOXB3, HOXB4, HOXB6, HOXB7, HOXC11, HOXC8, HOXD1, HPCAL4, HS3ST1, HS3ST2, HTR1B, HTR1E, HVCN1, IDI1, IER3, IFNA10, IFNL2, IGFBP5, IL2RG, IL36G, IL6, ITGA8, ITIH5, ITPKB, ITPRIP, ITPRIPL1, IVL, KCNE4, KCNE5, KCNH2, KCNJ2, KCNJ6, KCNK3, KCNMA1, KCNMB1, KCNS1, KCNU1, KCTD16, KIF17, KLC2, KLK6, KLK7, KLK8, KLRG1, KRABD3, KRT14, KRT2, KRT27, KRT34, KRT5, KRTAP11-1, KRTAP4-8, KRTAP4-9, KRTAP7-1, KRTAP8-1, LAMC3, LEFTY2, LGALS12, LGALS13, LGR6, LKAAEAR1, LMNTD1, LMOD1, LOXL2, LRATD2, LRRC32, LRRC52, LRRC55, LRRN2, LRRN4CL, LTBP2, MAMSTR, MAP3K19, MAP3K9, MAPK10, MAPKBP1, MARCHF11, MARCHF3, MC3R, MC4R, MC5R, MCHR2, MCOLN2, MCTP2, MED12L, MEDAG, MEIS3, MFAP4, MFAP5, MID2, MINAR1, MMEL1, MMP12, MMP9, MOXD1, MPP2, MPP3, MRC2, MSRB3, MTUS2, MUC19, MYH6, MYL4, MYL7, MYLK3, MYOC, MYRF, MZT2A, NAA11, NATD1, NAV2, NCAM1, NCCRP1, NEBL, NECTIN4, NKPD1, NKX2-3, NLRP13, NLRP8, NLRP9, NME4, NOD1, NPAS4, NPHS2, NPY, NR2E1, NTRK2, NXPH2, NYNRIN, OCA2, ODAD3, OLFML2A, OPRK1, OR10A3, OR10A5, OR1G1, OR1J2, OR1Q1, OR2C1, OR51B5, OR51B6, OR51E1, OR51I2, OR51M1, OR52A1, OR52D1, OR5K1, OR5P2, OR5P3, OR6A2, P2RY4, PAGE4, PCDH17, PCDH9, PCDHB1, PCNX3, PDE8B, PDGFRB, PDLIM3, PDZK1IP1, PDZRN4, PEAR1, PENK, PGLYRP4, PHACTR3, PHLDA3, PHLDB2, PIP5K1A, PIRT, PKHD1L1, PKMYT1, PKNOX2, PLA2G5, PLAC1, PLCD4, PLD3, PLEKHG2, PLN, PLS3, PLXDC1, PMFBP1, PNMT, POLR1G, POMGNT2, POMK, POPDC1, POU2AF2, PPP1R14D, PPP1R1B, PPP1R36, PPY, PRAF2, PRDM6, PRELP, PRKAG3, PRKCH, PROK1, PRPH, PRR3, PRRG3, PRSS12, PSAPL1, PSG2, PSG4, PSG5, PSG9, PSKH2, PTGDS, PTGES, PTGIS, PTPN9, PTPRT, PYGB, PYGM, RAB39A, RAC2, RALYL, RASL10A, RBM20, REG1B, REN, RENBP, RERG, RGS16, RGSL1, RHBDF1, RHOH, RIMBP2, RIPOR3, RNASE3, RNF112, RNF214, RNF39, RPL10L, RPS23, RSPH9, RYR2, S100A1, SAG, SAMD1, SCD, SCGB2B2, SCN10A, SCN3B, SCN4B, SCRG1, SCUBE3, SEC24D, SEMA4C, SEMA4F, SEMA5A, SEMA5B, SERPINA9, SERPINB2, SERPINB7, SF3B4, SFTPD, SGCG, SGPP2, SH2D2A, SH2D6, SH3BP1, SH3TC1, SHISAL1, SIGLEC6, SIPA1L2, SLAMF6, SLC12A5, SLC22A14, SLC24A2, SLC25A48, SLC28A3, SLC34A2, SLC39A1, SLC39A2, SLC4A8, SLC5A12, SLC6A20, SLC7A4, SLC8A3, SLC9A1, SMARCD3, SMCP, SMIM22, SMPX, SNAP25, SNAP91, SOX15, SP6, SPATA19, SPATA31D1, SPIB, SPINK2, SPINK6, SPMIP4, SPRR2A, SPRR3, SPRR4, SRCIN1, SSPN, SSUH2, ST8SIA3, STK32B, STN1, STPG4, STX1A, SULF1, SULT1C4, SYN2, SYN3, SYNDIG1, SYNM, SYNPO2, SYNPR, TAAR2, TAC3, TAS2R1, TAS2R30, TAS2R38, TBX22, TBXT, TCF21, TCL1B, TEAD3, TEK, TEKTL1, TH, TINAGL1, TINCR, TLN2, TMEM178A, TMEM235, TMEM31, TMEM52, TMEM95, TMPRSS11D, TMPRSS11E, TNFAIP6, TNFSF15, TNMD, TOX2, TRABD2A, TREML4, TRH, TRIOBP, TSNARE1, TSPAN15, TUBB4A, TULP2, UCN3, UNC5C, UNC79, USH1G, VEGFC, VGLL1, VIT, VN1R2, WDR86, WFDC1, WFDC12, WNT2, WNT3, WNT6, WSCD2, XKR4, XKR6, ZBED2, ZC3H13, ZFP57, ZFPM2, ZIM2, ZNF319, ZNF467, ZNF491, ZNF526, ZNF558, ZNF630, ZNF641, ZNF750, ZNF835, ZSCAN1, ZSWIM5, ZYX
Column: mmc6.xls-Cluster_2-Unnamed_0
Caption: Supplementary Table 6

Genes (670): AAMDC, ABCG1, ABCG2, ABHD12, ABHD16A, ABHD3, ABHD5, ACO2, ACOT13, ACSS3, ACVR1B, ADCK2, ADCY6, ADCY9, ADK, AFTPH, AGA, AGO4, AGPAT3, AHNAK, AKAP13, AKTIP, ALCAM, ALG9, AMPD2, ANAPC16, ANKRA2, ANKS4B, ANXA4, AOAH, AP1M1, APLP2, APOBEC3F, APOLD1, APPBP2, ARFGAP3, ARHGDIB, ARLN, ARRDC4, ASAH1, ASXL1, ATF6, ATG4A, ATP10D, ATP1B1, ATP7A, ATP7B, ATP9A, BACE1, BAD, BBIP1, BCDIN3D, BLZF1, BNIP3, BPNT1, BRI3, BTBD6, BTG1, BTG2, C11orf24, C4orf33, C5orf24, C6orf120, C6orf89, CACNA1D, CADM1, CALCOCO2, CALML4, CAMK2D, CAMSAP3, CAMTA2, CAPN12, CAPN5, CAPN7, CARD6, CASP7, CASP8, CAST, CBX4, CCDC92, CCL5, CD151, CD164, CD47, CD59, CD99, CDK19, CDKN1A, CEP104, CEPT1, CFLAR, CGN, CHD9, CHIC2, CHID1, CHMP2A, CHMP4C, CHURC1, CITED2, CLCN5, CLDN23, CLDN3, CLIP1, CLN3, CLN5, CMPK1, CMPK2, COG1, COLEC11, COX7A1, CPPED1, CRELD1, CRTC3, CTSA, CTSL, CXCL1, CXCL16, CYB561A3, CYB5R1, CYSTM1, DAP, DAZAP2, DCAF10, DCBLD1, DCTN3, DDIT3, DENND1B, DENND4C, DENND5B, DERA, DGAT1, DHRS7, DIP2C, DISP1, DLC1, DNAH5, DNAJB2, DNAJB4, DNAJC1, DNAJC3, DNALI1, DOCK8, DOP1B, DPP7, DST, DUSP28, DUSP3, DYNLT3, EBF4, ECE1, EDEM2, EDEM3, EGLN1, ELF1, EMC3, EMP1, EMP2, ENPP4, ENPP7, EPDR1, EPS8L2, ERAP1, ERBB3, ERBIN, ERGIC1, ERICH5, ERLN, ERMAP, ERO1A, ETFA, ETHE1, EVI5, EXT1, FAM107B, FAM114A1, FAM13C, FAM151A, FAM162A, FAM174A, FAM177A1, FAM228B, FAM89A, FAM91A1, FBXL15, FBXL17, FBXL3, FBXL4, FBXO17, FCHO2, FEM1C, FGFR3, FLVCR2, FN1, FNDC3A, FNIP1, FOXO3, FOXP1, FPGT, FRK, FYRD1, FZD4, GABARAP, GALE, GALNT2, GATC, GINM1, GLMP, GLRX, GLRX2, GLT8D1, GNS, GOLGA2, GOLGA4, GOLGA5, GOLGB1, GOLIM4, GOLM2, GPR39, GRHL1, GSTM4, GSTO1, GUK1, H1-0, H2AC8, H2BC12, H2BC21, HACL2, HBEGF, HBP1, HEBP1, HECA, HECTD4, HERPUD2, HEXA, HGSNAT, HIGD1A, HINT3, HIPK2, HIPK3, HLA-C, HMOX1, HNF1B, HSD17B14, IAH1, IDS, IER5L, IFI16, IFI35, IFNAR2, IFNGR1, IFT20, IGF2R, IL22RA1, IL32, INHBA, IRAG2, IRAK4, IRF1, IRF2BP2, IRF6, IRS1, ISG15, ISG20, ITFG1, ITM2B, ITPRID2, ITPRIPL2, JAK1, JAML, KBTBD11, KBTBD3, KDELR2, KDM6B, KGD4, KHNYN, KIF13B, KIF16B, KIFAP3, KIFC3, KLF10, KLF3, KLF4, KLHDC10, KLHL27, KLHL28, KLHL5, KLHL8, KRABD4, KRT222, LACTB, LAMB2, LAMTOR5, LCOR, LCP1, LEPROT, LETMD1, LGALS3BP, LIG4, LIMCH1, LIPA, LMAN2, LMBRD1, LMBRD2, LMNA, LMO7, LNPK, LNX1, LPGAT1, LRCH1, LRRC31, LSR, LTB, LY6E, LYSMD3, MAB21L3, MAF, MAFF, MAGI3, MAGT1, MAN1A2, MANSC1, MAP3K2, MAP3K20, MARCHF2, MARVELD2, MBD6, MBNL1, MBNL2, MBTPS2, MED8, MEF2C, MERTK, MGAM, MGAT4A, MGAT4B, MIA2, MICAL2, MICALL2, MIEN1, MIGA1, MKNK1, MLLT6, MME, MORC4, MORN1, MOV10, MPP1, MPPE1, MPZL2, MTM1, MVP, MXD1, MYDGF, MYO5B, NAA38, NADSYN1, NAGPA, NCF2, NCKAP5, NCOA1, NCOA4, NCOA7, NDEL1, NDFIP1, NDFIP2, NDUFC2, NEDD4, NEDD9, NEK6, NEK7, NHERF1, NHLRC3, NHSL1, NINJ1, NMT2, NOL3, NOSTRIN, NPHP3, NPTXR, NR2F2, NRIP1, NRP1, NRTN, NUCB1, NUCB2, NUDT14, NUDT16, NUDT19, NUMB, OPTN, OS9, OSBPL2, OSMR, OSTF1, OTUD1, P2RX4, P4HA1, P4HB, P4HTM, PAPSS2, PARP16, PCED1A, PCMTD1, PCP4L1, PCYOX1, PDE4DIP, PDGFC, PDIA5, PDLIM5, PDXDC1, PECAM1, PERP, PEX11B, PEX12, PHC2, PHF11, PHYHIPL, PIEZO2, PIGB, PIGH, PITRM1, PJA2, PLA2G12A, PLA2G15, PLA2G1B, PLEKHA1, PLEKHA6, PLEKHA7, PLEKHF2, PLEKHG1, PLEKHM3, PLK2, PLLP, PLOD1, PLOD2, PLPP6, PMM1, PNPLA8, POLK, PON2, PPA2, PPCS, PPP1R11, PPP3CC, PRKAB2, PRLR, PROSER2, PRXL2A, PSAP, PSME1, PSTPIP2, PTER, PURA, QPRT, RAB14, RAB21, RAB22A, RAB24, RAB29, RAB2A, RAB32, RAB4A, RAMP1, RAP1A, RAPGEF5, RASGRP3, RASSF4, REEP3, REEP5, RER1, RETREG2, RETREG3, REV3L, RFK, RFTN1, RHBDD2, RHBG, RHOBTB3, RHOU, RIOK3, RNASE1, RNASEL, RNASET2, RND3, RNF103, RNF149, RNF19A, RNF43, RNH1, RNPEPL1, RPS27L, RPS6KA3, RRAD, RRBP1, RSL1D1, RSRP1, S100A16, SAT1, SCAPER, SCARB1, SCARB2, SCML4, SCO2, SCYL1, SDF4, SECISBP2L, SERINC1, SERINC2, SERPINB1, SERTAD2, SGMS1, SGMS2, SGPP1, SH3BP5, SHANK2, SHTN1, SIAE, SIDT2, SLC12A7, SLC19A3, SLC1A4, SLC22A5, SLC25A44, SLC33A1, SLC35A1, SLC35A3, SLC35B3, SLC35D2, SLC35F5, SLC46A1, SLC5A9, SMIM1, SMYD2, SNX1, SNX14, SNX4, SOAT1, SOAT2, SOCS3, SOCS6, SORBS1, SORCS2, SOWAHA, SOX6, SPAG1, SPATA18, SPATA2L, SPOP, SPPL2A, SPRYD7, SPSB1, SPTLC3, SRPRA, SSR4, STAM2, STAT4, STIM1, STS, STX17, SULF2, SUMF1, SUSD6, SYNPO, SYTL5, TAB3, TAP1, TAPBP, TBC1D2, TBX3, TCAIM, TCEAL1, TCF25, TDRD7, TERF2IP, TESK1, TET2, TGM2, TIFA, TIMP3, TIPARP, TLCD2, TLE5, TM4SF20, TM9SF1, TMBIM1, TMBIM6, TMCC1, TMED4, TMEM106A, TMEM106B, TMEM117, TMEM123, TMEM139, TMEM187, TMEM219, TMEM256, TMEM263, TMEM35B, TMEM37, TMEM45B, TMEM50B, TMEM59, TMEM9B, TMPRSS2, TMUB2, TNFAIP1, TNFAIP3, TNFRSF10D, TNRC18, TNS3, TOM1, TOR1B, TP53I13, TP53INP2, TPK1, TPP1, TPRA1, TPRG1L, TPST1, TRADD, TRAK2, TRAM2, TRIM14, TRIM38, TRIM56, TRIM63, TRIQK, TRMT10A, TRPV6, TSPAN1, TSPAN31, TTC14, TTC3, TXNIP, UBE2B, UBXN4, UFL1, USP3, USP38, USP47, VAMP7, VAMP8, VPS13C, VPS54, VRK3, WBP1L, WDR13, WNK4, WNT11, XPA, XPNPEP2, YIPF4, YPEL3, YPEL5, ZBTB38, ZBTB41, ZBTB42, ZC3H12C, ZDHHC9, ZFAND2A, ZFHX3, ZFYVE16, ZNF148, ZNF224, ZNF277, ZNF395, ZNF654, ZNF800, ZNF823, ZNF846
Column: mmc6.xls-Cluster_3-Unnamed_0
Caption: Supplementary Table 6

Genes (239): ADGRL3, AKR1B1, ANOS1, ASPM, AURKA, AURKB, BARD1, BCL11A, BEND4, BIRC5, BLM, BORA, BRINP1, BUB1, BUB1B, C4orf46, C5orf34, CACHD1, CALB1, CCDC112, CCNA2, CCNJ, CD200, CDC6, CDC7, CDCA2, CDCA3, CDCA5, CDCA7L, CDKN3, CENPA, CENPE, CENPF, CENPH, CENPK, CENPU, CENPW, CEP55, CFAP95, CHEK1, CHML, CHN1, CIP2A, CKAP2, CKS2, CNMD, CNTNAP2, COCH, CRABP1, CTBP2, CYYR1, DACT1, DBF4, DBN1, DCLK1, DDIAS, DEPDC1, DEPDC1B, DNMT3B, DPPA4, DSCC1, DTL, DZIP1, E2F5, E2F8, ELAVL2, ERVMER34-1, EXO1, EZH2, FABP7, FANCD2, FANCI, FAR2, FAT3, FBXO5, FEN1, FGF2, FGFBP3, FOXM1, GABRB3, GAL, GFPT2, GINS2, GJC1, GPC4, GPM6B, H2AZ1, HAS2, HAUS1, HELLS, HJURP, HMGB2, HMMR, HOMER1, IL17RD, IRX2, ITM2A, JARID2, KBTBD8, KIF11, KIF14, KIF15, KIF18A, KIF18B, KIF23, KIF2C, KIF4A, KIF5C, KIT, KLHL7, KPNA2, L1TD1, LEFTY1, LMNB1, LMNB2, LPAR4, LRFN5, LRP8, MAMDC2, MCM10, MCM2, MCM3, MCM6, MELK, MICB, MIS18A, MIS18BP1, MLF1, MND1, MSH2, MTMR2, MYEF2, NAP1L1, NBEA, NCAPD2, NCAPG, NCAPG2, NCAPH, NDC80, NEFL, NEFM, NELL2, NETO2, NLGN4X, NMU, NTS, NUDT11, NUF2, NUP93, NUSAP1, OIP5, ORC1, OTX2, OXCT1, PARPBP, PBX1, PCLAF, PIMREG, PKIA, PLP1, POLR3G, PPP2R2B, PRC1, PRDM14, PRKAR2B, PRKX, PRTFDC1, PSIP1, PSRC1, PTTG1, RAD51AP1, RASL11B, RBPMS2, RCC2, RFC4, RFLNB, RFWD3, RHNO1, RIMKLB, RMI2, RNASEH2A, RNF182, ROR1, SACK1D, SALL2, SALL4, SBK1, SCG3, SCGB3A2, SEMA3A, SEMA6A, SEPHS1, SFRP1, SFRP2, SGO2, SHCBP1, SHISA2, SKA1, SLC38A1, SLC7A3, SOX2, SPC25, SPDL1, SPP1, ST6GALNAC3, STIL, SUPT16H, SYT1, TAF4B, TCEAL2, TCEAL7, TENT5B, TERF1, TMEM158, TMSB15A, TPX2, TRAF5, TRIM59, TRIP13, TTF2, TUNAR, UBE2C, UBE2T, USP44, VANGL2, VASH2, VAT1L, VRK1, WDHD1, ZFP42, ZIC3, ZNF273, ZNF423, ZNF681, ZNF738, ZNF850, ZNF883, ZWILCH, ZWINT
Column: mmc6.xls-Cluster_4-Unnamed_3
Caption: Supplementary Table 6

Genes (72): A1CF, A2M, ACMSD, ACSL5, AGT, AHSG, AKR1C1, AKR1C3, AKR1D1, ALDH1A1, ALDOB, AMBP, ANG, ANPEP, APOA1, APOA2, APOB, APOC3, ASGR1, ASGR2, C3, C5, C8B, CFB, CFI, CLRN3, CPS1, CXCL2, DIO1, F2, FABP1, FGA, FGB, FGG, FGL1, FMO5, GBA3, GBP1, GHR, GJB2, GSTA1, HGD, HPX, HSD17B2, LBP, LEAP2, LIPC, MBL2, MTTP, NNMT, PLG, PROS1, RBP4, RGN, RNASE4, RNF128, SERPINA1, SERPINA3, SERPINA5, SERPIND1, SLC10A1, SLC40A1, SLC46A3, SULT2A1, TCIM, TF, TLCD4, TM4SF4, TMEM176B, TNFSF10, TTR, VTN
Column: mmc6.xls-Cluster_5-Unnamed_0
Caption: Supplementary Table 6

Genes (278): ABCA1, ABCC3, ABHD15, ABHD2, ACAA1, ACADVL, ACOT4, ACP2, ACYP2, ADGRG6, ADGRG7, AGMAT, AIG1, AKAP9, ALPK2, ANKRD37, APOE, APOL6, AQP11, AQP3, ARAP2, ARRDC3, ARSD, ATP8B1, ATXN1, B2M, BCL6, BHLHE40, BIRC3, BKGD, BORCS7, C1RL, C1orf115, C1orf53, C2orf72, CAMK2N1, CASP4, CCDC68, CCL20, CD68, CEACAM1, CEBPA, CEBPD, CHI3L1, CHST13, CIB1, CIDEB, CLTRN, CMTM8, CNGA1, CNKSR3, COBLL1, COMMD3, CPEB4, CPM, CPQ, CRAT, CREB3L3, CREBRF, CREG1, CRYL1, CST3, CTBS, CTSB, CTSH, CTSZ, CXCL8, CYP1A1, CYP4X1, DCAF6, DDC, DDX60L, DENND4A, DEPDC7, DEPTOR, DGAT2, DHRS1, DHRS3, DIPK1A, DMD, DNAJB9, DNAJC22, DTX3L, DUSP1, EDEM1, EFHD1, EFNA1, ELF3, EPAS1, EPS8, ERRFI1, ETFB, F10, FAM241A, FAM8A1, FAS, FAXDC2, FBXO6, FBXO8, FNIP2, FOXA1, FOXA2, FRMD4B, FUCA1, G0S2, GADD45A, GALM, GBP2, GBP3, GCHFR, GDA, GDF15, GIPC2, GLCE, GPR137B, GPRC5C, GPX3, GSTK1, H2BC5, HDHD3, HERPUD1, HLA-B, HLA-E, HMGCL, HPGD, HSBP1L1, HSD17B11, HSDL2, ID2, IDNK, IFI6, IFIH1, IFIT3, IFIT5, IFNAR1, IL10RB, IL13RA1, IL1R1, IL1R2, IL6R, IL6ST, INPP1, INSIG2, IRF8, IRF9, JUNB, KCNJ8, KLB, KLF6, KYNU, LAMP2, LGALS8, LGSN, LIPG, LPIN2, LTBP3, LURAP1L, LYRM1, MAN1A1, MAN2B2, MAST4, MATCAP2, MBNL3, MEGF9, MGLL, MGST2, MIA2, MPC1, MPC2, MST1, MT2A, MTCH2, MTUS1, MXI1, NAAA, NBEAL1, NDRG1, NFIL3, NFKBIA, NFKBIZ, NNT, NR1H3, NR3C1, NRBP2, OXSM, PARP14, PARP9, PCGF5, PGCKA1, PID1, PIK3R1, PLA2G12B, PLA2G2A, PLD1, PLIN2, PNRC1, POLD4, POLR3GL, PPARA, PPARG, PPFIBP2, PPP1R16A, PRRG4, PTGR1, PTGR3, PTPN3, PXDC1, RAB27A, RASD1, RBKS, RCAN1, RDH10, REEP6, RETREG1, RETSAT, RGCC, RND1, RNFT1, S100A9, SAT2, SCML1, SCP2, SELENOP, SERPINE1, SETD7, SGK1, SH3BGRL2, SHC2, SIL1, SLC15A1, SLC1A1, SLC23A1, SLC25A20, SLC2A10, SLC2A9, SLC31A2, SLC35D1, SLC39A5, SLC3A1, SLC51A, SLC67A1, SLC7A9, SLC9B2, SLCO2B1, SMIM14, SMLR1, SMPDL3A, SNTB1, SQOR, ST3GAL1, ST3GAL6, STARD10, STOM, SUN2, SYNE3, TBC1D8B, TBC1D9, TENT5A, TFPI, THRB, TMEM120A, TMEM140, TMEM14A, TMEM45A, TNFSF13B, TOB1, TPD52L1, TRIM4, TSHZ1, TSPAN8, TST, UNC5CL, VCAM1, YPEL2, ZBTB16, ZFP36, ZG16, ZHX1
Column: mmc6.xls-Cluster_6-Unnamed_0
Caption: Supplementary Table 6

Genes (287): ABCC4, ACTA2, ADAM9, ADAMTS9, ADGRA2, AGR2, AGR3, ALDH18A1, AMOT, AMOTL2, ANKS1A, APPL2, ARHGEF3, ARL14, ARL4C, ASAP2, ATP1A1, B3GNT5, BAMBI, BBS12, BMP2, BNC1, C19orf33, C1orf116, CA4, CA8, CACNB3, CAPN2, CASK, CCDC80, CCNG2, CD109, CD3D, CD44, CDH17, CDH6, CDX2, CEACAM6, CGA, CIDEC, CKAP4, CLDN4, CLDN7, CMTM3, CNTN4, COL12A1, COL15A1, COL4A5, COL5A1, COXFA4L3, CPE, CRISPLD2, CRYAB, CSGALNACT1, CYBA, CYP1B1, DAB2, DCDC2, DCN, DPEP1, DSC2, DUOX2, DUSP9, EGF, EGFL6, ELF4, ENDOD1, EPHX4, EPS8L3, ERICH4, ERMP1, ERP27, F2RL1, FAM3B, FBLN5, FBN1, FBXL2, FHL2, FILIP1L, FKBP10, FKBP11, FKBP14, FLNC, FLRT2, FMO1, FMOD, FOXF1, FOXQ1, FXYD3, FZD6, GABRA2, GABRB1, GALNT10, GALNT6, GATA3, GATA5, GCNT3, GEM, GLS, GNPDA2, GNRH2, GOLGA8A, GPR87, GPRC5A, GSDME, GUCY2C, GXYLT2, HEG1, HEY1, HILPDA, HOXC6, HSD3B1, HSPA12A, IGFBP3, IGFBP6, IGSF1, IKBIP, INPP4B, ISL1, ISX, ITGA2, ITGA3, ITGAV, ITGB6, KCNJ16, KDELR3, KLF5, KLHL13, KRT6A, KRT6C, KRT7, LAMA5, LAMB3, LAMC1, LAMP3, LAYN, LCT, LGALS2, LGALS3, LIFR, LIMA1, LIPH, LMCD1, LOX, LOXL1, LPAR1, LRP2, LYPD1, LYPD6B, MACROH2A1, MAGED2, MAP7D2, MCOLN3, ME1, MECOM, MELTF, MEP1A, METRNL, MFGE8, MFSD6, MMD, MMP1, MOSPD1, MPZL1, MSX1, MSX2, MUC13, MXRA5, MXRA7, MYLIP, MYOF, MYZAP, NDNF, NEDD4L, NEU1, NOG, NPNT, NPPB, OGFRL1, OLR1, OSR2, OXTR, P4HA2, PALLD, PAPPA, PCDH7, PDCD4, PGF, PHGR1, PIGZ, PLA2G10, PLA2G4A, PLAC8, PLAGL1, PLCE1, PLD5, PLIN3, PLP2, PMP22, PNLIPRP2, PRDM1, PRICKLE2, PRR15L, PRSS23, PRSS8, PTPRM, PWWP3B, QSOX1, RAB11FIP1, RASGRP1, RBP2, RECK, REEP1, RHOBTB1, RHOC, RRAS, RSPO3, S100A10, S100A14, S100A4, S100A6, SAMTOR, SBSPON, SCGN, SEMA3C, SESN3, SFN, SFXN3, SH3BGRL3, SH3YL1, SHISA6, SLC10A2, SLC16A3, SLC1A3, SLC26A3, SLC2A5, SLC44A3, SLC51B, SLC7A6, SLC7A7, SLC9D1, SLCO2A1, SLN, SMAD7, SRPX2, ST6GALNAC1, ST6GALNAC2, STX3, STXBP6, SUSD1, SYTL2, TACSTD2, TANC2, TDP2, TFAP2A, TFF1, TGFB1I1, THBD, TIMP1, TIMP2, TMC4, TMEM144, TMEM164, TMEM255A, TMEM51, TMEM65, TMEM87B, TMEM98, TNFSF4, TNNC1, TSPAN13, TSPAN2, TSPAN3, TTC39A, TUFT1, TWIST1, TYRP1, UBASH3B, UGCG, UPK3A, USH1C, WIPF1, WLS, WNT5A, XKRX, XPR1, ZNF518B
Column: mmc6.xls-Cluster_7-Unnamed_0
Caption: Supplementary Table 6

Genes (517): ABCC1, ABCC5, ABHD17C, ABL1, ABRACL, ABRAXAS1, ACLY, ACTG2, ACYP1, ADAM17, ADAMTS3, ADD3, ADGRG2, ADGRL1, ADO, ADORA2B, AFAP1, AGPAT4, AGTPBP1, AKIRIN1, ALDH1A3, ALDOA, ALKAL2, ALPK3, AMMECR1, ANKRD27, ANKRD33B, ANTXR1, ANXA5, AP1M2, AP1S2, AP2B1, AP3M2, ARHGAP28, ARL2, ARMC9, ARPC2, ASAP1, ASPHD2, ATL1, ATP8B2, B3GALNT1, B4GALT6, BAX, BBS7, BDNF, BEND5, BEX3, BIK, BLMH, BLVRA, BMPR1A, BNC2, BOD1, BRD3OS, BTBD10, BTF3L4, BZW2, C18orf54, C1orf198, C6orf132, CACNA2D3, CAMSAP2, CAPG, CASP3, CAV1, CAVIN3, CBX5, CCDC186, CCDC43, CCDC6, CCDC8, CCN2, CCNJL, CCT2, CCT4, CCT6A, CCT8, CDCA4, CDK7, CDR2L, CDYL, CELF2, CENPL, CENPM, CENPQ, CEP15, CERS5, CETN3, CFAP263, CFL1, CHSY1, CIMAP3, CKAP2L, CKAP5, CLDN10, CLDN6, CLGN, CLMP, CLSTN1, CMTM4, CMTM7, CNIH4, CNOT6, COPG2, CPAP, CRABP2, CSRP2, CTPS2, CTTNBP2NL, CWC27, CYREN, DCAF16, DCP2, DGKZ, DNAJB6, DNAJC10, DNAJC18, DNER, DNM1L, DOCK11, DOK5, DPY19L3, DSE, DYNLT2B, E2F7, EEF1E1, EEIG2, EFCAB11, EFS, EGLN3, EHD4, EIF2S3, EIF4EBP1, ELAPOR2, EML1, ENAH, ENO2, ENOPH1, EOGT, EPB41L2, EPHA4, EPRS1, ERC2, ERI1, ESCO1, FAM169A, FAT1, FBLN1, FERMT1, FGD6, FGFR1, FHDC1, FJX1, FKBP1B, FLNA, FNBP1L, FOCAD, FRAS1, FREM2, FSCN1, FUBP1, FUNDC1, FXYD5, FZD2, G2E3, GCA, GEMIN2, GLI3, GLMN, GLRX3, GMFB, GNAL, GNB4, GNG4, GNPDA1, GPD2, GPR143, GPRC5B, GPSM2, GRIP1, GRK3, GSKIP, GTF2IRD1, GTPBP4, GUCA1A, GYG1, H4C3, HACE1, HDAC2, HDDC2, HIF1A, HMGA2, HMGCR, HMGN4, HNRNPA0, HNRNPA1, HNRNPLL, HSDL1, HSP90AB1, HSPA13, IARS1, IFT52, IFT80, IGDCC3, IGF2BP1, ILF2, IMPDH2, INPP5F, INTS9, INTU, ISYNA1, JAG1, JPH1, KCNG1, KCNMB4, KDM5B, KIAA1549, KIF2A, KIF3A, KIF3C, KISS1R, KPNB1, KRABD5, KRAS, LARP6, LCMT1, LDAF1, LDOC1, LHFPL2, LIN9, LMO3, LOC728392, LRP12, LRRC49, LTA4H, LUZP1, MACC1, MAGEL2, MAP3K7, MAP4K5, MAPRE1, MARK1, MARVELD1, MBOAT2, MCUB, MEAK7, MEST, MEX3C, MFAP2, MICALL1, MID1, MIF, MINDY2, MMP2, MORF4L1, MRS2, MSANTD3, MTA3, MTFR2, MYH10, MYL6B, MYL9, MYO10, MZT1, NAA40, NAE1, NAT14, NCBP2, NCKAP1, NEDD1, NEIL3, NEK2, NEO1, NES, NFE2L3, NHS, NIPSNAP2, NMNAT2, NOX4, NPEPPS, NPM3, NSG1, NT5DC2, NTAQ1, NUP205, NUP37, NUP58, OBI1, ODC1, OSBPL10, OSBPL3, OVOL2, PABPC3, PACC1, PAFAH1B3, PAK6, PAQR3, PCDH10, PCDH18, PCYOX1L, PDE7A, PDE9A, PEA15, PELI2, PFN1, PGM2L1, PHACTR2, PHF19, PIAS3, PIP4P2, PJA1, PLAAT1, PLCB4, PLEKHB2, PLEKHH1, PLK4, PMEPA1, PPIA, PPIH, PPIL1, PPP1CC, PPP1R9A, PPP2R3A, PRICKLE1, PRKCI, PRKD1, PRMT1, PROSER1, PSMD10, PTBP3, PTK7, PTPN12, PTPN14, PUDP, PXYLP1, RAB11FIP4, RAB23, RAB8B, RAD21, RAD54L, RALA, RAP2A, RASGEF1A, RASGRF2, RAVER2, RBM12, RBPJ, RCAN2, RCBTB1, RECQL, RGS10, RGS17, RHOQ, RIMS2, RIPOR2, RNF144A, RNF145, RNF150, RNF175, RNF2, RNF24, RPAP3, RPGRIP1L, RPL22L1, RPL27A, RPL39L, RPL4, RPL8, RPS3, RPS6KA6, RTL6, RTRAF, RUNX1T1, RUSC1, SAE1, SANBR, SASS6, SCG2, SEL1L3, SERPINB9, SET, SFT2D1, SGCE, SH2D3A, SH3GL3, SH3PXD2B, SIRAL1, SKP2, SLBP, SLC16A9, SLC22A15, SLC25A6, SLC27A6, SLC35F1, SLC39A6, SLC3A2, SLC45A4, SLC71A2, SLC7A1, SLC7A6OS, SLIT2, SMARCA4, SMARCA5, SMC3, SMURF2, SMYD3, SNRPB, SNRPD1, SNRPD2, SOX8, SP8, SPA17, SPAG5, SPART, SPATS2, SPIN1, SPINK5, SPOCK1, SPTLC2, SQLE, SRI, STAM, STARD3NL, STC1, STMN1, STMN3, STON1, STRAP, STXBP1, SUPT20H, SUPT3H, SV2A, SWAP70, SYCP2L, SYNGR3, SYT13, TAC1, TAF1B, TAFA4, TC2N, TCEAL8, TCF4, TEAD4, TEX10, TFAP2C, TKT, TMA16, TMEM125, TMEM147, TMEM165, TMEM184B, TMEM216, TMEM237, TMTC2, TNNT1, TNPO1, TP53I3, TPGS2, TPM2, TRO, TSHZ3, TUBB, TUBB2A, TUBB3, TUBB4B, TUBG1, TWSG1, TYMS, TYRO3, UBA2, UBAP2, UBE2D1, UBE2E1, UBE2I, UBTD2, UBXN2A, UNC119B, USP14, USP22, USP54, UXS1, VCL, WARS1, WASF1, WDR54, WFDC2, WWC3, YEATS2, YWHAZ, ZBED4, ZBED8, ZBTB34, ZC2HC1A, ZCCHC17, ZFP82, ZNF100, ZNF114, ZNF124, ZNF14, ZNF165, ZNF185, ZNF195, ZNF239, ZNF256, ZNF267, ZNF280B, ZNF57, ZNF608, ZNF610, ZNF670, ZNF682, ZNF708, ZNF765, ZNF827, ZNF85, ZNF93
Column: mmc6.xls-Cluster_8-Unnamed_0
Caption: Supplementary Table 6

Paper: PMC4580233 (part 1 of 3)
